Source: Rummagene, which extracts columns of genes from supplementary tables. Genes are given as human symbols even where the study used another organism, and not in the table's order.

Genes (1233): ABCA8, ABCG1, ABHD15, ACACB, ACSM3, ACTB, ACTG1, ACTR2, ADAM23, ADAMTS9, ADAR, ADCY7, ADGRF5, AEBP1, AFAP1L1, AFDN, AFF3, AFF4, AHCYL1, AHNAK, AIF1, AKAP12, AKAP13, AKAP9, AKNA, ALOX5AP, AMD1, ANGEL2, ANGPTL2, ANK1, ANKRD11, ANKRD12, ANKRD17, ANKRD26, ANP32B, ANP32E, ANTXR2, ANXA1, ANXA2, AOC3, AP1S2, AP2S1, AP3B1, APBB1IP, APBB2, APC, APOBEC3A, APOC1, APOE, APOL6, APP, APPL1, ARAP2, AREG, ARF3, ARGLU1, ARHGAP11A, ARHGAP25, ARHGAP29, ARHGAP31, ARID1B, ARID4B, ARID5B, ARL6IP5, ARMCX3, ARPC2, ARPC5, ARPP21, ASH1L, ASPH, ASPM, ATAD5, ATF3, ATF6, ATF7IP, ATM, ATOSA, ATP1B3, ATP5F1E, ATP5ME, ATP5MG, ATP5MJ, ATRX, AZU1, B2M, B4GALT1, BACH1, BACH2, BANK1, BASP1, BAZ2B, BBLN, BCAP29, BCL11A, BCL11B, BCL7A, BCLAF1, BDP1, BIRC3, BIRC6, BLVRA, BLVRB, BNIP2, BPI, BPTF, BRCA2, BST2, BTAF1, BTBD1, BTF3, BTG1, BTG2, BTK, C11orf58, C11orf96, C12orf57, C1QA, C1QB, C1QC, C6orf62, C7, CA2, CALCOCO2, CALHM6, CAMK2D, CAMP, CAMTA1, CANX, CAPZA2, CARD8, CASP10, CASP4, CAST, CAVIN2, CBFA2T3, CBX3, CBX5, CCAR1, CCDC112, CCDC186, CCDC191, CCDC50, CCDC69, CCDC88A, CCL3, CCL3L1, CCL4, CCNC, CCNL1, CCPG1, CCR1, CCSER2, CD163, CD2, CD24, CD27, CD300LG, CD36, CD37, CD38, CD4, CD44, CD52, CD55, CD5L, CD68, CD72, CD74, CD79A, CD79B, CD81, CD83, CD84, CD9, CD99, CDC25B, CDC40, CDC42EP4, CDC73, CDH11, CDH13, CDH5, CDK6, CDKN1B, CDKN2D, CDV3, CEBPB, CELF1, CEMIP2, CENPE, CENPF, CEP128, CEP135, CEP152, CEP350, CERS6, CERT1, CFH, CFLAR, CHD1, CHD2, CHD9, CHMP5, CHORDC1, CHST15, CIAO1, CKAP4, CLDN5, CLEC10A, CLEC14A, CLEC1A, CLEC2D, CLEC4C, CLINT1, CLN3, CLSTN1, CLTC, CMC1, CMPK2, CMTM8, CNDP2, CNTNAP3B, CNTRL, COBLL1, COL1A1, COMMD6, COPE, CORO1A, COTL1, COX4I1, COX7C, COX8A, CREB3L2, CREG1, CREM, CRIP1, CRIP2, CRISP3, CSNK1E, CSTA, CSTB, CTCF, CTHRC1, CTNNB1, CTSB, CTSD, CTSG, CTSS, CUL5, CXADR, CXCL12, CXCL2, CXCL8, CXCR4, CYB5A, CYB5R3, CYBA, CYBB, CYBRD1, CYFIP2, CYLD, CYP20A1, CYP46A1, CYP4F3, DAB2, DAP3, DBI, DCAF12, DDIT4, DDX17, DDX24, DDX3X, DDX3Y, DDX5, DDX60, DDX60L, DEFA3, DEK, DGKD, DHFR, DHRS4L2, DIAPH2, DICER1, DNAJB1, DNAJB14, DNAJB9, DNAJC1, DNAJC18, DNAJC3, DNASE1L3, DOCK10, DOCK4, DOCK8, DPF2, DST, DTHD1, DTX1, DTX3L, DUSP1, DUSP2, DUSP5, DYNC1H1, EAF2, EBF1, ECE1, ECRG4, EEF1A1, EEF1B2, EEF1D, EEF2, EFCAB14, EFNA1, EGFL7, EGR1, EIF1, EIF1AX, EIF1AY, EIF2AK2, EIF2AK4, EIF3A, EIF3F, EIF3K, EIF3L, EIF4A2, EIF4G2, EIF5, ELF1, ELL2, EMB, EMP3, ENO1, EPSTI1, ERAP1, ERC1, EREG, ERGIC1, ERGIC2, ERN1, ETS1, EVI2B, EZR, F2R, F8, FAM114A2, FAM217B, FAM43A, FAU, FBXW7, FCER1A, FCER2, FCGR2B, FCGR3A, FCGR3B, FCHSD2, FCRL5, FFAR2, FGFBP2, FGFR1OP2, FGL2, FILIP1, FKBP3, FKBP5, FLNA, FLNB, FLOT1, FLT4, FMNL3, FNDC3A, FNDC3B, FOS, FOSB, FOXJ3, FOXP1, FRYL, FSCN1, FTH1, FTL, FUS, FXYD5, FYB1, FZD4, G0S2, GABARAP, GABARAPL1, GADD45B, GALNT15, GAPDH, GAPT, GAS7, GATA2, GBP1, GBP4, GBP5, GCC2, GCLM, GHR, GIMAP4, GIMAP6, GIMAP7, GIMAP8, GJA1, GLG1, GLUL, GNAS, GOLGA4, GOLGB1, GPATCH2L, GPBP1, GPM6A, GPM6B, GPNMB, GPR183, GSTP1, GTF2I, GYPA, H1-0, H1-10, H1-2, H1-3, H1-5, H2AC6, H2AZ1, H3-3A, H3-3B, H4C3, HADH, HBA1, HBA2, HBB, HBD, HBP1, HDLBP, HEMGN, HERC2, HERC5, HERC6, HIF3A, HIP1, HLA-A, HLA-B, HLA-C, HLA-DMA, HLA-DMB, HLA-DPA1, HLA-DPB1, HLA-DQA1, HLA-DQA2, HLA-DQB1, HLA-DRA, HLA-DRB1, HLA-DRB5, HLA-E, HLA-F, HLTF, HMGB1, HMGB2, HMGN1, HMGN2, HMOX1, HNRNPA2B1, HNRNPA3, HNRNPC, HNRNPM, HNRNPR, HNRNPU, HOOK3, HPS3, HRK, HSP90AA1, HSP90B1, HSPA1A, HSPA1B, HSPA8, HSPD1, HSPH1, HYAL2, HYOU1, ICAM2, ICE1, ID2, ID3, IDH3A, IER2, IER3, IER5L, IFI16, IFI27, IFI35, IFI44, IFI44L, IFI6, IFIT1, IFIT2, IFIT3, IFITM1, IFITM3, IFNG, IFT25, IGF2R, IGLL1, IGSF6, IKZF2, IKZF3, IL33, IL6ST, IL7R, INPP4A, INSIG1, INSIG2, IQGAP1, IQGAP2, IQSEC3, IRF1, IRF4, IRF8, IRF9, ISG15, ISG20, ITGA1, ITGA4, ITM2B, ITPR1, IVD, IVNS1ABP, JAK1, JCAD, JCHAIN, JMJD1C, JUN, JUNB, JUND, JUP, KANK2, KDM5A, KDM6A, KDR, KIAA1217, KIAA2013, KIDINS220, KIF20B, KIF2A, KIF5B, KITLG, KLF2, KLF6, KLHDC4, KLHL24, KMT2A, KMT2B, LAMC1, LAMTOR2, LAMTOR5, LANCL1, LAP3, LARS1, LBR, LCP1, LDB2, LDLRAD4, LGALS1, LGALS3, LGALS9, LGMN, LHPP, LIG4, LIMK2, LITAF, LMAN1, LMNA, LNPEP, LPAR6, LPL, LRP6, LRRC75A, LRRFIP2, LRRK2, LSP1, LTB, LTBP2, LUC7L3, LY6E, LY96, LYST, LYZ, MACF1, MACO1, MAF, MAFB, MAN1A1, MAN1C1, MAP4, MAPKAP1, MAPKAPK2, MAPKAPK3, MARCKS, MBNL1, MCL1, MCTP2, MDC1, MDM4, MED13, MED29, MEF2A, MEF2C, MESD, METRNL, MGAT2, MGLL, MGME1, MGP, MGST3, MIER1, MILR1, MIS18BP1, MKI67, MLXIP, MME, MMP8, MMRN1, MNAT1, MNDA, MPC2, MPEG1, MPO, MRC1, MRPL22, MRPS18B, MS4A6A, MS4A7, MSI2, MSN, MT-ATP6, MT-CO1, MT-CO2, MT-CO3, MT-CYB, MT-ND1, MT-ND2, MT-ND3, MT-ND4, MT-ND4L, MT-ND5, MT-ND6, MT2A, MTDH, MTPN, MTSS1, MX1, MX2, MYADM, MYB, MYCBP2, MYH9, MYL12A, MYL4, MYL6, MYO1C, MYO5C, MZB1, N4BP2L2, NABP1, NACA, NAGK, NAPG, NASP, NBPF14, NBPF20, NCF1, NCKAP1, NCKAP1L, NCOA1, NCOA3, NCOA4, NCOR1, NDUFA1, NDUFA13, NDUFS5, NEIL1, NFAT5, NFATC2IP, NFIA, NFIB, NFKBIA, NIBAN1, NIBAN3, NIN, NIPBL, NKTR, NNMT, NOP53, NOTCH4, NPC1, NPC2, NPIPB5, NR4A1, NR4A2, NRIP1, NRP2, NSMCE1, NT5C3A, NUB1, NUCKS1, NUCLEOLIN, NUMA1, NUSAP1, OAS1, OAS2, OAS3, OGA, OGFRL1, OGT, OLFM4, OLFML1, OLR1, OPTN, OS9, OSM, OST4, OTUD6B, PABPC1, PAK2, PARP1, PARP14, PARP9, PAX5, PBRM1, PCDH9, PCM1, PCSK7, PDE4B, PDIA6, PDK1, PELO, PET100, PFDN5, PFN1, PGRMC2, PHACTR1, PHACTR2, PHEX, PHF11, PHF3, PHKB, PHLDB2, PIK3R1, PIM3, PIP4P1, PITPNA, PITPNB, PKN2, PLAUR, PLBD1, PLEK, PLEKHA2, PLEKHG1, PLEKHO1, PLP2, PLSCR1, PLTP, PLXNA4, PML, PNISR, PNN, POC1B, POLR2L, POMC, PPIF, PPM1K, PPP1R12A, PPP1R14A, PPP2R2D, PRDM1, PRDX1, PRDX2, PREX2, PRKAR1A, PRKCB, PRKDC, PRKX, PRRC2B, PRRC2C, PRSS35, PRTN3, PRXL2A, PSENEN, PSMB9, PSMC5, PSME2, PTBP3, PTCD3, PTEN, PTGER4, PTGES3, PTGS2, PTK2, PTMA, PTP4A2, PTPN22, PTPN7, PTPRC, PTPRE, QKI, QRICH1, RAB11FIP1, RAB30, RAB32, RABGAP1L, RACK1, RAD21, RAG1, RALBP1, RALGAPA2, RANBP2, RAP1GDS1, RAPGEF5, RASA4, RASAL2, RASD1, RASGEF1B, RASGRP3, RB1, RB1CC1, RBBP4, RBBP6, RBL1, RBL2, RBM33, RBM39, RBM6, RBM7, RCSD1, RECQL, REL, RESF1, RETN, REXO2, RFLNB, RFTN1, RGCC, RGS1, RGS2, RIF1, RIGI, RIPOR2, RNASE1, RNASE2, RNASE6, RNASEH2B, RNASET2, RNF125, RNF181, RNF19A, RNF213, RNGTT, RO60, ROCK1, ROCK2, RORA, RPL10, RPL10A, RPL11, RPL12, RPL13, RPL13A, RPL14, RPL15, RPL17, RPL18, RPL18A, RPL19, RPL21, RPL22, RPL23, RPL23A, RPL24, RPL26, RPL27, RPL27A, RPL28, RPL29, RPL3, RPL30, RPL31, RPL32, RPL34, RPL35, RPL35A, RPL36, RPL36A, RPL37, RPL37A, RPL38, RPL39, RPL4, RPL41, RPL5, RPL6, RPL7, RPL7A, RPL8, RPL9, RPLP0, RPLP1, RPLP2, RPS10, RPS11, RPS12, RPS13, RPS14, RPS15, RPS15A, RPS16, RPS17, RPS18, RPS19, RPS2, RPS20, RPS21, RPS23, RPS24, RPS25, RPS26, RPS27, RPS27A, RPS28, RPS29, RPS3, RPS3A, RPS4X, RPS4Y1, RPS5, RPS6, RPS7, RPS8, RPS9, RPSA, RRBP1, RREB1, RSAD2, RSF1, RUBCNL, RUNX2, S100A10, S100A12, S100A4, S100A6, S100A8, S100A9, S100P, S1PR1, SAMD9, SAMD9L, SAMHD1, SARAF, SASH1, SAT1, SCAF11, SCAPER, SCARF1, SCLT1, SEC11C, SEC13, SEC14L1, SEC24D, SEC63, SEL1L, SELENBP1, SELENOH, SELENOK, SELENOP, SELENOS, SELL, SEMA3A, SEMA6A, SEPTIN6, SEPTIN7, SERBP1, SERINC1, SERPINB10, SERPING1, SERTAD1, SERTAD2, SESN3, SETD2, SETX, SFT2D2, SGK3, SGMS2, SH2D1A, SH3BGRL, SH3BGRL3, SH3BP2, SH3GLB1, SHE, SHFL, SIGLEC1, SIKE1, SKAP1, SKIC3, SLA, SLAMF7, SLC25A3, SLC25A45, SLC25A5, SLC25A6, SLC2A3, SLC30A9, SLC38A1, SLC40A1, SLC7A5, SLC9A7, SLFN5, SMARCA2, SMARCA4, SMARCC1, SMC1A, SMC2, SMC3, SMC4, SMC6, SMCHD1, SMDT1, SMG1, SMIM14, SMTN, SNRK, SNRPC, SNX14, SNX18, SNX2, SNX6, SOCS3, SOD3, SOX4, SP100, SP110, SPATA6, SPCS2, SPCS3, SPG11, SPIB, SPTA1, SPTBN1, SPTLC2, SREK1, SRGAP2B, SRGN, SRP72, SRRM1, SRRM2, SRSF10, SRSF2, SRSF7, SSBP2, SSR4, ST6GAL1, STAB1, STAB2, STAG2, STAT1, STAT2, STIM2, STK17B, STK4, STMN1, STRBP, STT3A, STX16, STX7, SUB1, SUZ12, SYK, SYNE1, SYNE2, SYVN1, TAGLN2, TAMALIN, TAP1, TAPBP, TAPT1, TAX1BP1, TBC1D1, TBC1D15, TCF3, TCF4, TCL1A, TCL1B, TENT5C, TEX2, TFDP1, TFDP2, TFPI, TGFBR2, TGOLN2, THBD, THBS1, THUMPD1, TIMP1, TIPE1, TLCD4, TLE4, TLN1, TLR7, TM9SF2, TMA7, TMEM100, TMEM123, TMEM131L, TMEM14B, TMEM243, TMEM50A, TMOD3, TMPO, TMSB10, TMSB4X, TNFAIP3, TNFRSF13C, TNFRSF17, TNFSF10, TNFSF13B, TNRC6B, TNS2, TNS3, TOMM7, TOP1, TOP2A, TOP2B, TP53INP1, TPGS1, TPM1, TPM3, TPM4, TPR, TPT1, TPX2, TRAM1, TRIB1, TRIM22, TRIM38, TRIM44, TRIM56, TSC22D3, TSPAN18, TSPAN5, TSPAN7, TSPO, TTC14, TTC17, TTC3, TTN, TUBA1A, TUBA1B, TUBB, TUBB2A, TUBB4B, TUT4, TXNIP, TYMP, U2SURP, UACA, UBA52, UBAC1, UBC, UBE2H, UBE2J1, UBE2L6, UBE3A, UBTF, UBXN4, UCP2, UGCG, UGP2, UQCRB, UROS, USO1, USP15, USP24, USP33, USP34, USP47, USP48, USP8, UTRN, UVRAG, VAMP5, VAMP8, VCAM1, VEGFA, VIM, VMP1, VPS13C, VPS53, VRK3, WAC, WARS1, WASF1, WASF2, WASF3, WDFY2, WDFY4, WDR41, WDR45B, WDR74, WIPF1, WNK1, WSB1, WWTR1, XAF1, XBP1, XPNPEP1, XRCC5, YBX3, YPEL5, YWHAB, YWHAZ, ZBTB1, ZBTB16, ZBTB20, ZBTB38, ZC3HAV1, ZCCHC7, ZDHHC17, ZEB2, ZFP36, ZFP36L1, ZFP36L2, ZNF106, ZNF207, ZNF292, ZNF331, ZNF451, ZNF638, ZNF791
Column: 41598_2024_80993_MOESM1_ESM.xlsx-Table_S1-Unnamed_6

Genes (1327): A2M, ABCA1, ABCC1, ACAA1, ACP5, ACSL1, ACSL3, ACTB, ACTG1, ACTN1, ACTN4, ACTR2, ACTR3, ADA2, ADAM17, ADAM28, ADAM8, ADAP2, ADIPOR2, ADISSP, AGO2, AHNAK, AIF1, AKAP12, AKAP13, AKIRIN2, AKR1B1, ALDH2, ALOX5AP, ANGPT2, ANKRD11, ANKRD12, ANKRD13D, ANKRD28, ANP32B, ANP32E, ANPEP, ANXA1, ANXA2, ANXA5, ANXA6, AOAH, AP1B1, AP1S2, AP2A2, AP2S1, APEX1, APLP2, APOBEC3A, APOC1, APOE, APRT, AQP9, AREG, ARF5, ARF6, ARGLU1, ARHGAP18, ARHGAP5, ARHGDIA, ARL4C, ARL5B, ARL6IP1, ARPC1B, ARPC2, ARPC3, ARPC4, ARRB2, ASAH1, ASH1L, ASPM, ASRGL1, ATF3, ATF5, ATG3, ATP10D, ATP13A3, ATP1B1, ATP1B3, ATP2A3, ATP2B1, ATP2C1, ATP5F1A, ATP5F1B, ATP5F1C, ATP5MC2, ATP5MC3, ATP5ME, ATP5MF, ATP5MG, ATP5MJ, ATP6V0D1, ATP8B4, AXL, AZU1, B2M, B3GNT5, B4GALT1, BACE2, BACH1, BASP1, BATF3, BCAT1, BCL2A1, BHLHE40, BID, BIRC3, BIRC5, BLOC1S1, BLOC1S6, BLVRA, BLVRB, BORCS5, BRD2, BRI3, BRK1, BST1, BTF3, BTG1, BTG2, C11orf96, C12orf57, C12orf75, C19orf38, C1QA, C1QB, C1QBP, C1QC, C1QTNF4, C1orf162, C1orf54, C5AR1, C9orf72, CA2, CADM1, CALHM6, CALM1, CALM2, CALR, CAMK2D, CAMLG, CANX, CAP1, CAPG, CARD16, CASP1, CAST, CAT, CBX3, CBX6, CCDC50, CCDC88A, CCL18, CCL2, CCL20, CCL3, CCL3L1, CCL4, CCL4L2, CCL8, CCND2, CCND3, CCNG2, CCNH, CCNI, CCNL1, CCR1, CCR7, CCRL2, CCT8, CD14, CD163, CD1C, CD1E, CD209, CD300E, CD36, CD37, CD38, CD4, CD40, CD44, CD48, CD52, CD55, CD59, CD5L, CD63, CD68, CD69, CD74, CD81, CD82, CD83, CD84, CD86, CD93, CDA, CDC37, CDK13, CDK2AP1, CDK6, CDKN1A, CEBPB, CEBPD, CELF2, CENPF, CES1, CFL1, CFLAR, CFP, CHCHD2, CHD1, CHMP1B, CHPT1, CHST11, CIB1, CIITA, CIRBP, CKAP4, CKLF, CKS1B, CKS2, CLC, CLEC10A, CLEC11A, CLEC12A, CLEC2B, CLEC4E, CLEC5A, CLEC7A, CLEC9A, CLIC1, CLINT1, CLU, CNBP, CNN2, CNOT6L, COLEC12, COMMD6, COMMD8, COPE, CORO1A, COTL1, COX4I1, COX5A, COX6A1, COX6C, COX7A2, COX7B, COX7C, COX8A, COXFA4, COXFA4L3, CPA3, CPNE3, CPVL, CR1, CREG1, CREM, CRIP1, CSF1, CSF1R, CSF2RA, CSF2RB, CSF3R, CSGALNACT2, CSRNP1, CST3, CST7, CSTA, CSTB, CTNNB1, CTSB, CTSC, CTSD, CTSG, CTSH, CTSL, CTSS, CTSZ, CUTA, CUX1, CXCL1, CXCL12, CXCL16, CXCL2, CXCL3, CXCL8, CXCR4, CYB5D1, CYBA, CYBB, CYCS, CYLD, CYP1B1, CYRIB, CYTIP, DAB2, DAPP1, DBI, DDAH2, DDHD1, DDIT4, DDT, DDX17, DDX21, DDX27, DDX5, DDX6, DECR1, DEFA3, DEK, DENND1B, DHFR, DMXL2, DNAJC15, DNASE1L3, DNMT1, DNTTIP2, DOCK10, DPYSL2, DRAM2, DRAP1, DSE, DUSP1, DUSP10, DUSP2, DUSP4, DUSP5, DUSP6, DUT, DYNC1H1, DYNLL1, EAF1, EDEM1, EDF1, EEF1A1, EEF1B2, EEF1D, EEF2, EFHD2, EGFL7, EGR1, EGR2, EHD1, EHD4, EI24, EIF1, EIF3A, EIF3D, EIF3E, EIF3F, EIF3G, EIF3H, EIF3I, EIF3K, EIF3L, EIF3M, EIF4A1, EIF4A2, EIF4A3, EIF4E, EIF4EBP2, EIF4G2, EIF5, EIF5A, EIF6, ELANE, ELL2, ELOB, EMB, EMP3, ENHO, ENO1, ENSA, EPB41L2, EPX, EREG, ERP29, ETF1, ETS2, ETV3, EVI2A, EVI2B, EXD3, EZR, F13A1, F3, FABP4, FABP5, FAM107B, FAM117A, FAM133B, FAU, FBL, FCER1A, FCER1G, FCGR2A, FCGR2B, FCGR3A, FCGRT, FCHO2, FCN1, FGD4, FGL2, FGR, FLNA, FLT3, FMNL1, FNBP1, FNDC3B, FNIP2, FOLR2, FOSB, FOSL2, FOXO3, FPR1, FPR3, FRMD4B, FSCN1, FTH1, FTL, FUCA1, FUS, FXR1, FXYD5, FYB1, G0S2, G3BP2, GABARAP, GABARAPL1, GABARAPL2, GADD45A, GADD45B, GALC, GAPDH, GAS6, GATA2, GATM, GBP2, GCA, GCH1, GCSAML, GDI2, GGCX, GK, GLIPR1, GLRX, GLUL, GNA13, GNA15, GNAI2, GNAQ, GNAS, GNG5, GPAT3, GPCPD1, GPI, GPNMB, GPR132, GPR157, GPR183, GPR34, GPR65, GPSM3, GRK2, GSN, GSTO1, GSTP1, GTF2B, GTF2I, GUK1, GYPC, H1-10, H2AJ, H2AZ1, H2AZ2, H3-3A, H3-3B, H4C3, HADHA, HAVCR2, HBA1, HBA2, HBB, HBEGF, HCAR3, HCK, HDAC9, HDC, HDGF, HELLS, HERPUD1, HES1, HES4, HGF, HGSNAT, HIF1A, HIGD2A, HINT1, HLA-A, HLA-B, HLA-C, HLA-DMA, HLA-DMB, HLA-DOA, HLA-DPA1, HLA-DPB1, HLA-DQA1, HLA-DQA2, HLA-DQB1, HLA-DRA, HLA-DRB1, HLA-DRB5, HMGA1, HMGB1, HMGB2, HMGN1, HMGN2, HMGN3, HMOX1, HNMT, HNRNPA0, HNRNPA1, HNRNPA2B1, HNRNPA3, HNRNPAB, HNRNPC, HNRNPD, HNRNPDL, HNRNPF, HNRNPH1, HNRNPR, HNRNPUL1, HP1BP3, HPGD, HSH2D, HSP90AA1, HSP90AB1, HSP90B1, HSPA5, HSPA8, HSPB1, ICAM1, ICAM3, ID2, IDH2, IDO1, IER2, IER3, IER5, IFI27, IFI27L2, IFI30, IFI44L, IFI6, IFIT1, IFIT2, IFIT3, IFITM3, IFNGR2, IGF1, IGFBP7, IGSF6, IKZF2, IL13, IL13RA1, IL17RA, IL18, IL1A, IL1B, IL1R2, IL1RN, IL33R, IL3RA, IL4, IL5RA, IL6, ILF2, ILF3, INHBA, INSIG1, INTS6, IRAK3, IRF2BP2, IRF4, IRF7, IRF8, IRS2, ISG15, ITGA2B, ITGA4, ITGA5, ITGAM, ITGAX, ITGB1, ITGB2, ITM2A, ITM2B, ITPR2, ITPRIP, ITSN1, IVNS1ABP, JAML, JMJD1C, JOSD1, JUN, JUNB, JUND, KANSL1, KANSL3, KCNK6, KCTD12, KDM6B, KIAA0930, KLF10, KLF4, KLF5, KLF6, KPNB1, KYNU, LAPTM5, LBR, LCP1, LCP2, LDHA, LDHB, LDLRAD4, LGALS1, LGALS2, LGALS3, LGMN, LILRA5, LILRB2, LILRB5, LIMD2, LIMK2, LIMS1, LIPA, LITAF, LMAN1, LMNA, LMNB1, LMO4, LPAR6, LPCAT1, LPCAT2, LPXN, LRP1, LRRC75A, LRRFIP1, LRRK2, LSM4, LSM5, LSM7, LSP1, LST1, LTA4H, LTBP1, LTC4S, LUM, LY6E, LY86, LY96, LYN, LYPD3, LYST, LYVE1, LYZ, MACF1, MACROH2A1, MAF, MAFB, MAFF, MALT1, MAN1A1, MAP1LC3B, MAP3K2, MAP3K8, MAPK6, MARCKS, MARCKSL1, MAT2A, MAX, MAZ, MBNL1, MBP, MCEMP1, MCL1, MCM7, MCOLN1, MCTP2, MDM4, ME1, MED13L, MEF2C, MEGF9, METRNL, METTL9, MGLL, MGST1, MIDN, MIF, MIS18BP1, MKI67, MKNK2, MMP19, MNDA, MPEG1, MPO, MRC1, MRPL23, MRPL33, MRPL51, MS4A2, MS4A3, MS4A4A, MS4A6A, MS4A7, MSI2, MSN, MSR1, MSRB3, MT-ATP6, MT-CO1, MT-CO2, MT-CO3, MT-CYB, MT-ND1, MT-ND3, MT-ND4L, MT-ND5, MTDH, MTSS1, MX2, MXD1, MYB, MYC, MYD88, MYL12A, MYL12B, MYL6, MZT2A, MZT2B, NAA38, NABP1, NACA, NAF1, NAGK, NAMPT, NAP1L1, NASP, NCF1, NCF2, NDEL1, NDFIP2, NDRG2, NDUFA1, NDUFA12, NDUFA13, NDUFB1, NDUFB11, NDUFB2, NDUFB4, NDUFB5, NDUFB9, NDUFC2, NDUFS5, NDUFS6, NDUFV2, NET1, NFATC2IP, NFE2L2, NFKB1, NFKBIA, NFKBID, NFKBIZ, NHERF1, NIBAN1, NICOL1, NINJ1, NKG7, NKTR, NLRP3, NONO, NOP53, NPC2, NPL, NPM1, NR4A1, NR4A2, NR4A3, NRARP, NRP1, NRP2, NSA2, NUCB2, NUCKS1, NUCLEOLIN, NUDT1, NUMB, NUSAP1, OGFRL1, OLR1, ORAI2, OSM, OST4, OSTC, OTOA, OXSR1, P4HB, PA2G4, PABPC1, PADI4, PAK1, PARK7, PCBP2, PCLAF, PCNA, PDCD4, PDE4B, PDE4D, PDGFB, PDIA3, PDIA6, PDK4, PEBP1, PECAM1, PFDN2, PFDN5, PFKFB3, PFN1, PGAM1, PGD, PGK1, PGLS, PHACTR1, PHF20L1, PHIP, PHLDA1, PHLDA2, PID1, PILRA, PIM3, PKIB, PKM, PLA2G7, PLAC8, PLAU, PLAUR, PLBD1, PLCXD1, PLD3, PLD4, PLEK, PLEKHO1, PLIN2, PLK3, PLP2, PLSCR1, PLTP, PLXDC2, PMAIP1, PNISR, PNN, PNP, PNPLA8, PNRC1, POLR1F, POU2F2, PPA1, PPDPF, PPIA, PPIB, PPIF, PPP1CA, PPP1CB, PPP1R14B, PPP1R15A, PPP1R15B, PRCP, PRDM1, PRDX1, PRDX6, PRELID1, PRG2, PRKDC, PRKX, PRMT9, PRNP, PROK2, PRRC2C, PRSS57, PRTN3, PSAP, PSMA2, PSMA7, PSMB1, PSMB6, PSMB8, PSMB9, PSMD8, PSME1, PSME2, PTBP1, PTGER3, PTGS2, PTMA, PTMS, PTPRC, PTPRE, PTTG1, PTX3, PURB, PYCARD, QKI, QPCT, QSOX1, RAB11FIP1, RAB31, RAB32, RAB37, RAB7A, RAB7B, RAC1, RAC2, RACK1, RAD21, RALA, RAN, RANBP1, RANBP2, RAP1B, RAP2B, RASGEF1B, RB1, RBBP4, RBIS, RBM3, RBM39, RBMX, RBP7, RBPJ, RCC2, REL, RETN, REV3L, RFLNB, RGCC, RGL1, RGS1, RGS10, RGS2, RHBDD2, RHEX, RHOB, RHOF, RIF1, RILPL2, RIPK2, RNASE1, RNASE2, RNASE3, RNASE6, RNASEH2C, RNASET2, RNF149, RNF19B, RNF213, RNH1, ROMO1, RPL10, RPL10A, RPL11, RPL12, RPL13, RPL13A, RPL14, RPL15, RPL17, RPL18, RPL18A, RPL19, RPL21, RPL22, RPL22L1, RPL23, RPL23A, RPL24, RPL26, RPL27, RPL27A, RPL28, RPL29, RPL3, RPL30, RPL31, RPL32, RPL34, RPL35, RPL35A, RPL36, RPL36A, RPL36AL, RPL37, RPL37A, RPL38, RPL39, RPL4, RPL41, RPL5, RPL6, RPL7, RPL7A, RPL8, RPL9, RPLP0, RPLP1, RPLP2, RPN1, RPN2, RPS10, RPS11, RPS12, RPS13, RPS14, RPS15, RPS15A, RPS16, RPS17, RPS18, RPS19, RPS2, RPS20, RPS21, RPS23, RPS24, RPS25, RPS26, RPS27, RPS27A, RPS28, RPS29, RPS3, RPS3A, RPS4X, RPS4Y1, RPS5, RPS6, RPS6KA5, RPS7, RPS8, RPS9, RPSA, RRM1, RRM2, RTRAF, RUNX1, RUNX3, RYR3, S100A10, S100A11, S100A12, S100A4, S100A6, S100A8, S100A9, S100B, SAMHD1, SAMSN1, SAP18, SARAF, SASH1, SAT1, SATB1, SCARB2, SCN1B, SDC3, SDCBP, SEC61B, SEC61G, SELENOK, SELENOP, SELL, SEPTIN6, SERBP1, SERF2, SERINC5, SERP1, SERPINA1, SERPINB1, SERPINB10, SERPINB2, SERPINB8, SERPINB9, SET, SF1, SF3B2, SFPQ, SGK1, SH3BGRL, SH3BGRL3, SH3BP5, SHTN1, SIGLEC1, SKAP2, SKIL, SKP1, SLA, SLAMF7, SLC11A1, SLC15A3, SLC16A6, SLC18A2, SLC25A19, SLC25A3, SLC25A37, SLC25A5, SLC25A6, SLC2A3, SLC2A6, SLC38A1, SLC40A1, SLC43A2, SLC44A1, SLC45A3, SLC75A1, SLC7A5, SLC7A7, SLC7A8, SLCO2B1, SLTM, SMAP2, SMARCC1, SMC1A, SMC4, SMDT1, SMIM24, SNRNP200, SNRPB, SNRPD1, SNRPD2, SNRPE, SNRPF, SNU13, SNX18, SNX3, SNX6, SOCS1, SOCS3, SOD2, SOX4, SPAG9, SPATA13, SPATS2L, SPCS3, SPI1, SPIB, SPINK2, SPINT2, SPN, SPRED1, SQSTM1, SRGN, SRP14, SRP72, SRRM1, SRSF2, SRSF3, SRSF4, SRSF5, SRSF7, SRSF9, SSR3, SSR4, ST13, ST8SIA4, STAB1, STAT4, STK17B, STK4, STMN1, STX11, STXBP2, SUB1, SULF2, SUMO2, SUZ12, SYAP1, SYK, SYNGR2, TACSTD2, TAF10, TAF1D, TAGAP, TAGLN2, TALDO1, TAMALIN, TAP1, TAPBP, TBCA, TCN1, TCOF1, TENT5A, TENT5C, TET2, TGFBI, TGIF1, THAP2, THBD, THBS1, THSD7A, TIMD4, TIMP1, TIMP2, TIPARP, TKT, TLR2, TM7SF3, TMA7, TMEM14C, TMEM154, TMEM164, TMEM170B, TMEM176B, TMEM258, TMPO, TMSB10, TMSB4X, TMX4, TNF, TNFAIP2, TNFAIP3, TNFAIP6, TNFRSF10B, TNFRSF1B, TNFSF13B, TNIK, TOB1, TOMM20, TOMM7, TOP2A, TPI1, TPM3, TPM4, TPSB2, TPT1, TPX2, TRABD, TREM1, TRIB1, TRIM24, TRMT112, TRMT6, TSC22D3, TSPAN33, TSPAN4, TSPO, TTC19, TTYH3, TUBA1A, TUBA1B, TUBA1C, TUBA4A, TUBB, TUBB4B, TXN, TXNIP, TYMP, TYMS, TYROBP, UBA52, UBB, UBC, UBE2C, UBE2D3, UBE2R2, UBE2S, UBXN1, UCP2, UFC1, UGP2, UPF2, UPP1, UQCRB, UQCRC2, UQCRH, UQCRQ, USP48, UXT, VASP, VAT1, VCAM1, VCAN, VDAC1, VDAC2, VDR, VEGFA, VIM, VMP1, VNN2, VPS37B, VSIG4, VSIR, WARS1, WDFY4, WDR45B, WWP1, XBP1, YBX1, YPEL5, YWHAB, YWHAE, YWHAH, YY1, ZBTB43, ZC3H13, ZC3HAV1, ZEB2, ZFAND5, ZFHX3, ZFP36, ZFP36L1, ZFP36L2, ZNF331, ZNF503
Column: 41598_2024_80993_MOESM1_ESM.xlsx-Table_S2-Unnamed_6

Genes (699): ABCA13, ABHD5, ACSL1, ACTB, ACTG1, ADAR, ADD3, ADGRG3, ADM, ADSS2, AIF1, AKAP13, ALOX5AP, ANP32A, ANP32B, ANP32E, ANPEP, ANXA1, ANXA3, AP2S1, AP3S1, APLP2, APOBEC3A, APOL6, AQP9, ARG1, ARID4B, ARL5B, ARPC3, ARPC5, ASAH1, ATG2A, ATP2B1, ATP5F1D, ATP5F1E, ATP5MC2, ATP5ME, AZU1, B2M, B4GALT5, BASP1, BBLN, BCL2A1, BLOC1S1, BOD1L1, BPI, BRI3, BST2, BTG1, BTG2, C1GALT1, C3AR1, C5AR1, CALM1, CALR, CAMP, CANX, CAP1, CARD16, CASP1, CASP4, CASS4, CAT, CCL3L1, CCND3, CCR1, CD24, CD44, CD53, CD55, CD93, CDA, CDC42EP3, CDC42SE1, CDK6, CDKN2D, CEACAM1, CEACAM6, CEACAM8, CEBPB, CEBPD, CFL1, CFLAR, CHCHD2, CHD1, CHI3L1, CHIT1, CHMP5, CIRSR, CITED2, CKAP4, CKLF, CLC, CLEC11A, CLEC2B, CLEC4E, CLEC7A, CLIC1, CMPK2, CMTM2, CNN2, COTL1, COX4I1, COXFA4L3, CPD, CPNE3, CR1, CREB5, CREM, CRISP3, CSF2RB, CSF3R, CSRNP1, CST7, CTSG, CTSS, CXCL1, CXCL16, CXCL2, CXCL8, CXCR2, CXCR4, CYBA, CYBB, CYP4F3, CYRIB, CYSTM1, CYTIP, DDX3X, DDX5, DDX60, DDX60L, DEFA3, DEFA4, DEK, DOCK5, DOCK8, DSE, DTX3L, DUSP1, DUSP2, DUT, DYNLT1, DYNLT3, EEF1A1, EEF1B2, EEF2, EGR1, EGR3, EHD1, EIF1, EIF2AK2, EIF3A, EIF3E, EIF3L, EIF4B, EIF4G2, ELANE, ELF1, ELL2, EMB, EMP3, ENO1, EPSTI1, EREG, ETF1, ETS2, EVI2A, EVI2B, FAM133B, FAM177A1, FAM53C, FAM8A1, FBXL5, FCER1G, FCGR2A, FCGR3B, FCN1, FFAR2, FGL2, FKBP1A, FMNL1, FOS, FOSB, FOSL2, FOXO3, FPR1, FPR2, FRMD4B, FTH1, FTL, FYB1, G0S2, GABARAPL1, GBP1, GBP2, GBP5, GCA, GDI2, GJB6, GK, GLIPR1, GLUL, GMFG, GNA13, GNG2, GPI, GPR65, GPSM3, GSTO1, GSTP1, GYG1, GYPC, H1-10, H2AC6, H2AZ1, H2AZ2, H3-3A, H3-3B, H4C3, HCAR2, HCAR3, HCST, HDGF, HELZ2, HERC5, HIF1A, HINT1, HLA-A, HLA-B, HLA-C, HLA-E, HMGA1, HMGB1, HMGB2, HMGN2, HNRNPA1, HNRNPA2B1, HNRNPA3, HNRNPAB, HNRNPH1, HNRNPU, HP, HSP90AA1, HSP90AB1, HSP90B1, HSPA1A, HSPA5, ICAM1, IDS, IER2, IER3, IFI16, IFI44, IFI44L, IFI6, IFIT1, IFIT2, IFIT3, IFIT5, IFITM1, IFITM2, IFITM3, IFNGR2, IFRD1, IGSF6, IKZF1, IL1B, IL1R2, IL1RN, IQGAP1, IRF1, ISG15, ISG20, ITGAM, ITGAX, ITM2B, ITPRIP, IVNS1ABP, JAK1, JAML, JMJD1C, JOSD1, JPT1, JUNB, KATNBL1, KCNJ15, KDM6B, KLF2, KLF6, KPNB1, LAMTOR4, LAPTM5, LBR, LCN2, LCP1, LCP2, LDHB, LGALS1, LGALS3, LILRB3, LIMK2, LITAF, LPCAT1, LRP10, LRRC75A, LRRK2, LSP1, LST1, LTA4H, LTF, LY6E, LY96, LYN, LYST, LYZ, MACROH2A1, MAP1LC3B, MAP3K2, MAP3K8, MAP4K4, MARCKS, MBOAT7, MCL1, MEGF9, METRNL, MGST1, MIDN, MIF, MKI67, MME, MMP8, MMP9, MNDA, MPO, MS4A3, MT-ATP6, MT-CO1, MT-CO2, MT-CO3, MT-CYB, MT-ND1, MT-ND2, MT-ND3, MT-ND4, MT-ND5, MT2A, MTDH, MX1, MX2, MXD1, MYADM, MYB, MYH9, MYL12A, MYL6, MYO1F, MZT2B, N4BP1, NABP1, NACA, NADK, NAMPT, NAP1L1, NBN, NCF1, NCF2, NDUFB11, NDUFS5, NFE2L2, NFIL3, NFKBIA, NFKBIZ, NIBAN1, NINJ1, NKG7, NMI, NOP10, NPM1, NR4A2, NR4A3, NT5C3A, NUCB2, NUCKS1, NUCLEOLIN, NUMB, OAS1, OAS2, OAS3, OASL, OLFM4, OLR1, ORM1, OSBPL8, OSM, P4HB, PABPC1, PADI4, PAG1, PARP14, PARP9, PCLAF, PCNA, PDE4B, PDIA3, PDIA6, PECAM1, PELI1, PFN1, PGLYRP1, PHACTR1, PHF20L1, PICALM, PILRA, PIM3, PKN2, PLAC8, PLAU, PLAUR, PLBD1, PLEK, PLSCR1, PLXNC1, PNPLA8, PNRC1, PPIA, PPIB, PPIF, PPP1R15A, PPP1R15B, PREX1, PRKCB, PROK2, PRSS57, PRTN3, PSMB7, PSMB9, PSME1, PTEN, PTGS2, PTMA, PTP4A1, PTPRC, PTPRE, PTX3, PURB, PYGL, QPCT, RAB13, RAB27A, RAB31, RAB32, RAB5IF, RACK1, RASSF2, RASSF3, RASSF5, RBM47, RBP7, REL, RESF1, RETN, RFLNB, RGCC, RGL4, RGS2, RICTOR, RIGI, RIPOR2, RNASE2, RNASE3, RNASEH2C, RNASET2, RNF149, RNF19B, RNF213, RPL10, RPL10A, RPL11, RPL12, RPL13, RPL13A, RPL14, RPL15, RPL17, RPL18, RPL18A, RPL19, RPL21, RPL22, RPL22L1, RPL23, RPL23A, RPL24, RPL26, RPL27, RPL27A, RPL28, RPL29, RPL3, RPL30, RPL31, RPL32, RPL34, RPL35, RPL35A, RPL36, RPL36A, RPL37, RPL37A, RPL38, RPL39, RPL4, RPL41, RPL5, RPL6, RPL7, RPL7A, RPL8, RPL9, RPLP0, RPLP1, RPLP2, RPN1, RPN2, RPS10, RPS11, RPS12, RPS13, RPS14, RPS15, RPS15A, RPS16, RPS17, RPS18, RPS19, RPS2, RPS20, RPS21, RPS23, RPS24, RPS25, RPS26, RPS27, RPS27A, RPS28, RPS29, RPS3, RPS3A, RPS4X, RPS5, RPS6, RPS7, RPS8, RPS9, RPSA, RSAD2, RUBCNL, RYBP, S100A11, S100A12, S100A4, S100A6, S100A8, S100A9, S100P, SAMD9, SAMD9L, SAMSN1, SAT1, SCP2, SDCBP, SEC62, SELENOK, SELL, SEMA4D, SERBP1, SERP1, SERPINA1, SERPINB1, SERPINB10, SET, SGK1, SH3BGRL3, SHISA5, SKAP2, SKIL, SLA, SLC11A1, SLC25A37, SLC25A6, SLC2A3, SLC43A2, SLPI, SMAP2, SMCHD1, SNRPD2, SNX18, SOD2, SORL1, SP100, SP110, SPAG9, SPN, SRGN, SRSF3, SSR4, STAT1, STAT2, STEAP4, STK17B, STMN1, STOM, SUMO2, SVIP, SYAP1, SYNE1, SYNE2, TAGAP, TAP1, TAPBP, TCN1, TENT5A, TFF3, TGFB1, THEMIS2, TIMP1, TLE3, TLR2, TLR4, TMCC3, TMEM123, TMEM154, TMEM258, TMSB10, TMSB4X, TNFAIP3, TNFAIP6, TNFRSF1A, TNFRSF1B, TNFSF10, TNFSF13B, TOMM7, TOP2A, TPI1, TPM3, TPM4, TPP1, TPT1, TREM1, TRIB1, TRIM22, TRIM38, TSPO, TTC14, TUBA1A, TUBA1B, TUBB, TXN, TXNIP, TYMP, TYMS, TYROBP, UBA52, UBE2B, UBE2D3, UBE2L6, UBN1, UGCG, UGP2, UQCRH, UQCRQ, USP10, USP15, USP3, VAMP8, VAPA, VASP, VIM, VMP1, VNN2, VPS37B, VSIR, WIPF1, XAF1, XPO6, YBX1, YPEL3, YPEL5, YWHAB, YWHAH, YWHAZ, ZCCHC2, ZDHHC18, ZEB2, ZFP36, ZFP36L1, ZNF207, ZNF267
Column: 41598_2024_80993_MOESM1_ESM.xlsx-Table_S3-Unnamed_6

Paper: PMC11603148 (part 1 of 2)
